Gene lists read by software from the paper's tables and supplementary files (Rummagene). Names were converted to human gene symbols, whatever the organism studied; row order is not kept.

Genes (30): ACTG1 CLDN14 COCH COL11A2 DIAPH1 DSPP EYA4 GJB2 GRXCR1 GSDME LHFPL5 MYH14 MYH9 MYO15A MYO1A MYO3A MYO7A OTOA OTOF PCDH15 PJVK POU4F3 SLC26A4 STRC TECTA TMC1 TMPRSS3 TRIOBP USH1C WHRN
Column: 1472-6947-7-32.nxml--Mutation_Name
Caption: records returned by a PubMed search for the keywords "human ear". The search yielded 6**1**  Mutations located in the PREP program resultsDFNA1DFNA10DFNA11DFNA12DFNA13DFNA14DFNA15DFNA17DFNA2DFNA20DFNA24DFNA26DFNA36DFNA38DFNA39DFNA4DFNA48DFNA5DFNA6DFNA8DFNA9DFNB1DFNB11DFNB12DFNB13DFNB14DFNB16DFNB17DFNB18DFNB2DFNB22DFNB23DFNB25DFNB28DFNB29DFNB3DFNB30DFNB31DFNB4DFNB59DFNB6DFNB67DFNB7DFNB8DFNB9

Paper: PMC2180167
